Paper: PMC9905557
Gene lists read by software from the paper's tables and supplementary files (Rummagene). Names were converted to human gene symbols, whatever the organism studied; row order is not kept.

Column: EMS155735-supplement-Supplemental_tables.xlsx-Table_S4_Ballyhanna_ACMG_classi-Unnamed_9
Caption: for the population (166.8 cm). Sk331 was dated to AD 1031-1260 (UBA-11442) (Figure S1; **Table S1**)
Genes (15): HTT, GRIA1, PPP1R9B, EXT1, SH3PXD2A, GRIN2A, NNT, TOP2B, SCN1A, SPTBN1, UBN2, PTPRM, GSE1, ZNF217, GNAI1
